Paper: PMC3615086
Source: Rummagene, which extracts columns of genes from supplementary tables. Genes are given as human symbols even where the study used another organism, and not in the table's order.

Column: v1.xml-Table_3-Unnamed_0
Genes (5): CCL7, HGF, BDNF, BMP4, IGF2
